Paper: PMC12455123
Source: Rummagene, which extracts columns of genes from supplementary tables. Genes are given as human symbols even where the study used another organism, and not in the table's order.

Column: mmc2.xlsx-Sarcoma_IDs_from_DIA-LOP-Gene_Symbol
Genes (27): ASPSCR1 BPTF CDC42 CDC5L CHEK2 COL1A1 DDR1 ERCC1 EWSR1 EXT1 EZH2 FUS GSTM3 HSPB1 KCNN4 KNL1 KRAS MED12 MTHFR PDHX PIK3CA RB1 SREBF2 SS18 STAT3 TAF15 TNFRSF1A
